Source: Rummagene, which extracts columns of genes from supplementary tables. Genes are given as human symbols even where the study used another organism, and not in the table's order.

Genes (91): KYAT1 TFF2 GLRX PPP1R2 ADGRG2 ENTPD5 FAM3C CCDC80 ENPP7 GRAP2 CHRDL2 ROR1 VCAN HDGF CLUL1 PAG1 NADK SEMA3F SOST RTN4R NECTIN2 ANGPTL1 CD79B TXNDC5 CTSH APEX1 ALDH1A1 CLSTN2 SERPINB8 TYMP ENO2 CDHR5 SIGLEC7 NPTXR DIABLO NQO2 USP8 ACP6 GHRL SUMF2 BAG6 SSC4D ANXA11 ADGRE2 S100P QDPR CRKL APLP1 MEP1B CANT1 AHCY TINAGL1 ANXA4 SDC4 NPDC1 LRP11 DPP7 PILRB LRIG1 TSHB ITGB7 CLEC5A CD2AP CTSO COMT FCRL1 KLK10 ARG1 CDH2 LILRA5 REG4 ANGPT2 GAL CD1C FBP1 ANGPTL7 SNAP23 SERPINB6 MCFD2 METRNL DAB2 CD164 FKBP4 CA13 TYRO3 IGFBPL1 RNASE3 NOMO1 CLMP DDC THOP1
Column: 40263_2025_1220_MOESM1_ESM.docx-1-Name

Genes (28): VCAN DIABLO TYMP NOMO1 RTN4R KYAT1 CTSO KLK10 QDPR ENPP7 ANXA11 SIGLEC7 GRAP2 APEX1 ENO2 CA13 APLP1 TYRO3 SNAP23 CDH2 CRKL SEMA3F FCRL1 SERPINB8 CDHR5 NADK PPP1R2 SERPINB6
Column: 40263_2025_1220_MOESM1_ESM.docx-2-Name; 40263_2025_1220_MOESM1_ESM.docx-8-Name

Genes (25): ANXA11 ENO2 ALDH1A1 TYRO3 IGFBPL1 CDH2 GRAP2 FBP1 KYAT1 ENPP7 SERPINB8 SIGLEC7 CRKL NOMO1 CDHR5 SNAP23 FCRL1 CA13 PPP1R2 THOP1 SERPINB6 RTN4R CTSO QDPR TYMP
Column: 40263_2025_1220_MOESM1_ESM.docx-3-Name

Genes (12): AHCY TINAGL1 CRKL MCFD2 SOST NPDC1 IGFBPL1 ENO2 CD1C REG4 CDHR5 TXNDC5
Column: 40263_2025_1220_MOESM1_ESM.docx-4-Name

Genes (7): CD1C ADGRG2 ITGB7 THOP1 TYRO3 ACP6 NQO2
Column: 40263_2025_1220_MOESM1_ESM.docx-5-Name

Genes (6): THOP1 LILRA5 SSC4D ALDH1A1 TYMP ENPP7
Column: 40263_2025_1220_MOESM1_ESM.docx-6-Name

Genes (5): CRKL QDPR ANXA11 ENO2 KYAT1
Column: 40263_2025_1220_MOESM1_ESM.docx-7-Name

Genes (9): CRKL PPP1R2 CLEC5A DIABLO SERPINB6 SNAP23 GRAP2 ANXA11 CA13
Column: 40263_2025_1220_MOESM1_ESM.docx-9-Name

Genes (15): PPP1R2 DPP7 ITGB7 ARG1 FBP1 CTSO CA13 TYMP DAB2 ROR1 LRP11 SNAP23 CRKL GRAP2 SERPINB6
Column: 40263_2025_1220_MOESM1_ESM.docx-11-Name

Paper: PMC12602641
